Source: Rummagene, which extracts columns of genes from supplementary tables. Genes are given as human symbols even where the study used another organism, and not in the table's order.

Genes (34): CXCL2, CXCL10, CXCL16, CXCL11, MIF, CCL15, CCL1, CCL23, CCL2, CCL17, IL6, CXCL12, CXCL9, CCL11, CCL7, CCL19, CXCL13, CCL20, CCL27, IL4, CCL21, CCL8, CXCL1, CCL26, CCL3, CCL24, IL2, CCL13, CCL22, IL10, CCL25, CX3CL1, CXCL5, CXCL6
Column: pone.0182571.s001.docx-0-Unnamed_0
Caption: any of the 40 cytokines for the PEXL group were detected (data shown in **S1 Table**)  Correlations of the 40 cytokines with age.The correlation coefficient (ρ) and p-values for each cytokine and for each group are calculated by Spearman’s correlation test. * p<0.05, ** p<0.01.(DOCX)  Click here for additional data file

Genes (35): TNF, CCL7, IL2, CCL26, CCL13, CCL8, CCL3, IL10, CXCL12, CXCL16, IL4, CCL27, CXCL1, IL6, CCL17, CCL24, CXCL13, CX3CL1, CCL19, CCL20, CCL11, CCL22, CXCL9, CCL21, CCL15, CXCL10, CXCL11, CXCL6, CXCL2, CCL23, CCL25, CXCL5, MIF, CCL2, CCL1
Column: pone.0182571.s004.docx-0-Unnamed_0; pone.0182571.s002.docx-0-Unnamed_0
Caption: and PEXL-groups (p≤0.01; Fig 1, Tables 2 and 3 as well as S3 and **S4**)  Complete information (p-values) appertaining to the 40 cytokines and chemokines whose levels in the aqueous humor were quantified using the Bio-Plex multiplex beads system.(DOCX)  Click here for additional data file

Genes (15): CCL11, CXCL6, IL2, IL10, CXCL1, CCL21, CXCL13, CXCL2, CCL26, CCL1, CCL24, IL4, CX3CL1, CXCL5, CCL27
Column: pone.0182571.s003.docx-0-Cytokine
Caption: PEX-, PEXG- and PEXL-groups (p≤0.01; Fig 1, Tables 2 and 3 as well as **S3**)  Complete information appertaining to the 40 cytokines and chemokines whose levels in the aqueous humor were quantified using the Bio-Plex multiplex beads system.(DOCX)  Click here for additional data file

Genes (20): MIF, CXCL10, CCL20, TNF, CCL25, IL6, CXCL11, CCL7, CXCL16, CCL19, CXCL9, CCL3, CXCL12, CCL13, CCL22, CCL8, CCL15, CCL17, CCL23, CCL2
Column: pone.0182571.s003.docx-1-Cytokine

Paper: PMC5552219
